Source: Rummagene, which extracts columns of genes from supplementary tables. Genes are given as human symbols even where the study used another organism, and not in the table's order.

Genes (10): GUSB, HPRT1, TBP, PPIA, ACTB, IPO8, RPL30, ABL1, CDKN1A, RPL4
Column: 1757-2215-6-60.pdf-4-Unnamed_0; 1757-2215-6-60.pdf-4-Unnamed_3; 1757-2215-6-60.nxml--GeNorm; 1757-2215-6-60.nxml--Unnamed_2
Caption: between subgroups: 1 benign, 2) borderline, 3) malignant, 4) serous benign and borderline tumours **5**  NormFinder ranking of 13 candidate RGs and combinations of the two best in group-wise comparisonALB1ACTBCDKN1AGADPHGUSBHPRT1HSP90IPO8PPIARPL30RPL4RPLPOTBPBest combinationM-value

Genes (12): HSP90AB1, PPIA, ABL1, IPO8, TBP, GPER1, HPRT1, ACTB, RPL4, GUSB, CDKN1A, RPL30
Column: 1757-2215-6-60.nxml--Gene_symbol

Genes (9): GUSB, IPO8, RPL4, PPIA, HPRT1, ACTB, CDKN1A, RPL30, TBP
Column: 1757-2215-6-60.nxml--Gene_name

Paper: PMC3766134
